Paper: PMC8585665
Gene lists read by software from the paper's tables and supplementary files (Rummagene). Names were converted to human gene symbols, whatever the organism studied; row order is not kept.

Column: 41388_2021_Article_2025.nxml--GENE
Caption: a significant proportion of mutations occur in genes with functions in calcium-dependent signalling (Fig. **1**)  Frequencies of mutations in genes involved in Ca2+-dependent signalling in B-cell lymphomasBTKCD79ACD79BCXCR4FASS1PR2PLCG2ITPR2ITPR3ITPKBFZD3P2RY8GNAI2KLHL6PTENPIK3R1BCL2MYD88
Genes (18): BCL2, BTK, CD79A, CD79B, CXCR4, FAS, FZD3, GNAI2, ITPKB, ITPR2, ITPR3, KLHL6, MYD88, P2RY8, PIK3R1, PLCG2, PTEN, S1PR2
